Gene lists read by software from the paper's tables and supplementary files (Rummagene). Names were converted to human gene symbols, whatever the organism studied; row order is not kept.

Genes (12): ARID1A BCORL1 CCND3 CREBBP DHX15 DNMT3A HNRNPK NCOR1 RAD21 SF3B1 STAG2 U2AF1
Column: nihpp-rs2925426v1.pdf-9-CCND2

Genes (9): CEBPA GATA1 GATA2 JAK1 NOTCH1 RB1 RUNX1 TP53 ZNF687
Column: nihpp-rs2925426v1.pdf-11-IDH2SETD2

Genes (25): ASXL1 BCOR BCORL1 CBL DNMT3A ETV6 EZH2 FANCB IKZF1 KDM6A KMT2C LZTR1 NF1 NRAS PHF6 PTPN11 RB1 RUNX1 SF3B1 SPI1 SUZ12 TET2 TP53 U2AF1 XK
Column: nihpp-rs2925426v1.pdf-15-3_3_10_10

Genes (5): ELL MLLT1 MLLT10 MLLT11 MLLT3
Column: nihpp-rs2925426v1.pdf-22-MLLT4

Paper: PMC10312943
